Gene lists read by software from the paper's tables and supplementary files (Rummagene). Names were converted to human gene symbols, whatever the organism studied; row order is not kept.

Genes (185): AIMP2, AKAP8, AKAP8L, ALYREF, ANKZF1, ANXA7, API5, ARID1A, ATXN2, ATXN2L, BAG4, BCL9, BPTF, BTF3, BYSL, C1orf35, CAPRIN1, CASC3, CBX2, CCAR2, CCDC9, CCT7, CDC42EP1, CEP85, CHD1L, CHTF8, CNN2, CNOT11, COG5, COPRS, CPOX, CSTF2, CUL1, CWC15, DCAF6, DDX17, DDX3X, DDX5, DENND11, DHX33, DHX9, DIDO1, DNMBP, E2F3, EIF4B, EIF4G1, EIF4G2, EIF4H, ELAVL1, EWSR1, FAM117A, FAM120A, FBXO7, FMR1, FOXK1, FUBP1, FUBP3, FUS, G3BP1, G3BP2, GIGYF2, GPSM1, HABP4, HCFC1, HNRNPA0, HNRNPA1, HNRNPA2B1, HNRNPA3, HNRNPAB, HNRNPD, HNRNPDL, HNRNPF, HNRNPH1, HNRNPH2, HNRNPH3, HNRNPK, HNRNPM, HNRNPU, HNRNPUL1, HNRNPUL2, HSPA8, HSPB1, ILF2, ING5, KANK2, KCTD5, KHSRP, KIF1C, KLHDC10, KMT2B, KRT18, LARP4, LMNA, MAP3K20, MCRIP2, MIDEAS, MKRN2OS, MSI1, MTMR14, NAT16, NAV1, NEBL, NKAPL, NUDT21, OSBPL10, PABPC1, PABPN1, PAIP1, PAXX, PIR, PKP3, PNN, POLR1G, POM121, PPP1R10, PPP1R13L, PROSER2, PRPF40A, PRRC2C, PSMF1, PSPC1, RBFOX2, RBM27, RBM3, RBM47, RBMX, RET, RLIM, RPAIN, RPIA, RPL4, RPS2, RRAS, SAFB, SETD1A, SF3B2, SFPQ, SLTM, SMG6, SMG8, SNRPA, SNRPB, SNRPN, SPEN, SRRM2, SRRT, SRSF1, SRSF5, SRSF9, SRXN1, STAU1, SUPT5H, SVIL, TAF15, TANC2, TARDBP, TCERG1, TENT4A, TFG, THAP11, THRAP3, TMEM214, TP53BP1, TPR, TRA2B, TRIM24, TRIM33, TRIM47, TRIP6, TRPC4AP, TSSC4, TXLNG, UBE2M, UFL1, WASL, WDR33, WDR36, XRN2, YBX1, YBX3, YLPM1, ZBTB10, ZNF428, ZNFX1, ZXDC
Column: 41467_2020_16271_MOESM5_ESM.xlsx-IP_All_Hits_Sites-Gene_names; 41467_2020_16271_MOESM8_ESM.xlsx-Fig_2c-Gene_names
Caption: Supplementary Data 2

Genes (41): ALYREF, API5, BAG4, BPTF, CCT7, CHTF8, DDX17, DIDO1, EIF4G1, EWSR1, FAM120A, FBXO7, HCFC1, HNRNPA2B1, HNRNPA3, HNRNPAB, HNRNPD, HNRNPUL1, HNRNPUL2, HSPA8, ILF2, KHSRP, LMNA, MCRIP2, MKRN2OS, NAT16, NUDT21, PABPN1, PPP1R10, PRRC2C, RBM3, RET, SF3B2, SNRPB, SRRM2, SRSF1, TENT4A, TMEM214, WDR33, ZBTB10, ZXDC
Column: 41467_2020_16271_MOESM5_ESM.xlsx-Sheet1-Gene_names
Caption: Supplementary Data 2

Genes (337): AAK1, ABL1, ABL2, ACVR1, ACVR1B, ACVR2A, ACVRL1, AKT1, AKT2, AKT3, ALK, ANKK1, AURKA, AURKB, AXL, BLK, BMP2K, BMPR1A, BMPR1B, BMPR2, BMX, BRAF, BRD2, BRD4, BRDT, BRSK1, BTK, BUB1, CAMK1, CAMK1D, CAMK1G, CAMK2A, CAMK2B, CAMK2D, CAMK2G, CAMK4, CAMKK1, CAMKK2, CASK, CDC42BPA, CDC42BPG, CDC7, CDK1, CDK11A, CDK11B, CDK12, CDK13, CDK14, CDK16, CDK17, CDK18, CDK19, CDK2, CDK3, CDK4, CDK5, CDK6, CDK7, CDK8, CDK9, CDKL1, CHEK1, CHEK2, CHUK, CILK1, CIT, CLK1, CLK2, CLK3, CLK4, CSF1R, CSK, CSNK1A1, CSNK1A1L, CSNK1D, CSNK1E, CSNK1G1, CSNK1G2, CSNK1G3, CSNK2A1, CSNK2A2, DAPK1, DAPK2, DAPK3, DCLK3, DDR1, DMPK, DYRK1A, DYRK1B, DYRK2, DYRK4, EGFR, EIF2AK1, EIF2AK2, EIF2AK3, EIF2AK4, EPHA1, EPHA2, EPHA3, EPHA4, EPHA5, EPHA6, EPHA7, EPHA8, EPHB1, EPHB2, EPHB3, EPHB4, ERBB4, ERN1, FER, FES, FGFR1, FGFR2, FGFR3, FGFR4, FGR, FLT1, FLT3, FLT4, FRK, FYN, GAK, GRK1, GRK2, GRK3, GRK4, GRK5, GRK6, GSK3B, HCK, HIPK1, HIPK2, HIPK3, HIPK4, HUNK, IGF1R, IKBKB, IKBKE, INSR, INSRR, IRAK1, IRAK3, IRAK4, ITK, JAK2, JAK3, KDR, KIT, LATS1, LATS2, LCK, LIMK1, LIMK2, LRRK2, LTK, LYN, MAP2K1, MAP2K2, MAP2K6, MAP3K11, MAP3K12, MAP3K13, MAP3K14, MAP3K15, MAP3K2, MAP3K20, MAP3K5, MAP3K7, MAP3K9, MAP4K1, MAP4K2, MAP4K5, MAPK1, MAPK10, MAPK11, MAPK12, MAPK13, MAPK14, MAPK15, MAPK3, MAPK4, MAPK6, MAPK7, MAPK8, MAPK9, MAPKAPK2, MAPKAPK5, MARK1, MARK2, MARK3, MAST1, MAST3, MAST4, MASTL, MELK, MERTK, MET, MINK1, MLKL, MST1R, MUSK, MYLK, MYLK2, MYLK3, MYLK4, MYO3A, MYO3B, NEK1, NEK11, NEK2, NEK3, NEK4, NEK5, NEK8, NEK9, NLK, NTRK1, NTRK3, NUAK1, NUAK2, OXSR1, PAK4, PAK5, PAK6, PASK, PDGFRB, PDPK1, PHKG1, PHKG2, PIM1, PIM2, PIM3, PINK1, PKN1, PKN2, PLK1, PLK3, PLK4, PNCK, PRKAA1, PRKAA2, PRKACA, PRKACB, PRKACG, PRKCA, PRKCB, PRKCD, PRKCE, PRKCG, PRKCH, PRKCI, PRKCQ, PRKCZ, PRKD1, PRKD2, PRKD3, PRKG1, PRKG2, PRKX, PSKH1, PTK2, PTK6, RET, RIOK2, RIPK1, RIPK2, RIPK3, RIPK4, ROCK1, ROCK2, ROS1, RPS6KA1, RPS6KA2, RPS6KA3, RPS6KA4, RPS6KA5, RPS6KA6, RPS6KB1, SBK1, SGK1, SGK2, SGK3, SIK1, SIK2, SIK3, SLK, SNRK, SRC, SRMS, SRPK1, SRPK2, SRPK3, STK16, STK24, STK25, STK26, STK3, STK32A, STK32B, STK32C, STK33, STK38, STK38L, STK39, STK4, STRADA, SYK, TAOK1, TAOK2, TAOK3, TBK1, TEC, TEK, TESK1, TESK2, TGFBR1, TGFBR2, TLK1, TNIK, TNK1, TNK2, TNNI3K, TRIB1, TSSK1B, TSSK3, TXK, TYK2, TYRO3, ULK1, ULK2, ULK3, VRK1, VRK2, WEE1, YES1, ZAP70
Column: 41467_2020_16271_MOESM4_ESM.xlsx-Suppl_data_1-Kinase_HR_name; 41467_2020_16271_MOESM4_ESM.xlsx-Sheet2-HR_name
Caption: Supplementary Data 1

Genes (2463): AAAS, AARS1, AATF, ABCD3, ABCE1, ABCF1, ABCF2, ABCF3, ABHD10, ABHD11, ABHD14B, ABI1, ABLIM1, ABRACL, ACAA1, ACACA, ACAD9, ACADM, ACADS, ACADSB, ACADVL, ACAP2, ACAT1, ACAT2, ACBD3, ACIN1, ACLY, ACO1, ACO2, ACOT13, ACOT7, ACOT9, ACOX1, ACP1, ACP6, ACSF2, ACSF3, ACSL1, ACSL3, ACSL4, ACSL5, ACSS2, ACTB, ACTBL2, ACTG1, ACTL6A, ACTN1, ACTN4, ACTR1A, ACTR2, ACTR3, ADAM10, ADAM9, ADAR, ADD1, ADH5, ADIRF, ADISSP, ADK, ADNP, ADRM1, ADSL, ADSS2, AFDN, AFG2A, AFG2B, AFG3L2, AGFG1, AGK, AGL, AGPAT5, AGPS, AHCY, AHCYL1, AHNAK, AHNAK2, AHSA1, AIFM1, AIMP1, AIMP2, AIP, AK1, AK2, AK3, AK4, AK6, AKAP12, AKAP8, AKAP8L, AKR1A1, AKR1B1, AKR7A2, AKT1, ALCAM, ALDH16A1, ALDH18A1, ALDH1A3, ALDH1B1, ALDH2, ALDH3A2, ALDH6A1, ALDH7A1, ALDH9A1, ALDOA, ALDOC, ALYREF, AMACR, AMFR, AMPD2, ANAPC7, ANKFY1, ANKRD28, ANP32A, ANP32B, ANP32E, ANXA1, ANXA11, ANXA2, ANXA3, ANXA4, ANXA5, ANXA6, ANXA7, AP1B1, AP1G1, AP2A1, AP2A2, AP2B1, AP2M1, AP3B1, AP3D1, AP3M1, AP3S1, APAF1, APEH, APEX1, API5, APIP, APMAP, APOBEC3C, APOBEC3F, APP, APRT, ARCN1, ARF4, ARF5, ARF6, ARFIP1, ARGLU1, ARHGAP1, ARHGAP18, ARHGDIA, ARHGEF1, ARHGEF2, ARHGEF7, ARL1, ARL2BP, ARL3, ARL6IP5, ARMCX3, ARPC1A, ARPC1B, ARPC2, ARPC3, ARPC4, ARPC5, ARPC5L, ASAH1, ASCC2, ASCC3, ASMTL, ASNS, ASPH, ASS1, ATAD3A, ATG5, ATIC, ATL3, ATOX1, ATP1A1, ATP1A4, ATP1B1, ATP1B3, ATP2A2, ATP5F1A, ATP5F1B, ATP5F1C, ATP5F1D, ATP5IF1, ATP5ME, ATP5MF, ATP5MG, ATP5MK, ATP5PB, ATP5PD, ATP5PF, ATP5PO, ATP6V0D1, ATP6V1A, ATP6V1B2, ATP6V1C1, ATP6V1E1, ATP6V1G1, ATP6V1H, ATPAF2, ATXN10, ATXN2L, B2M, BAG2, BAG3, BAG6, BAIAP2, BANF1, BAX, BAZ1A, BCAP31, BCAS2, BCCIP, BCLAF1, BID, BKGD, BLMH, BLVRA, BLVRB, BMS1, BOLA2, BOP1, BPHL, BPNT1, BRAT1, BRCC3, BRIX1, BRK1, BROX, BSG, BTF3, BTF3L4, BUB3, BUD31, BYSL, BZW1, BZW2, C12orf57, C17orf75, C1QBP, C8orf82, CA2, CAB39, CACYBP, CAD, CALD1, CALR, CALU, CAMK2D, CAND1, CANX, CAP1, CAPG, CAPN1, CAPN2, CAPNS1, CAPRIN1, CAPZA1, CAPZA2, CAPZB, CARHSP1, CARM1, CARS1, CASP7, CAST, CAT, CAV1, CAVIN1, CBX1, CBX3, CBX5, CC2D1A, CCAR1, CCAR2, CCDC124, CCDC127, CCDC178, CCDC47, CCDC6, CCDC71, CCNH, CCNL1, CCT2, CCT3, CCT4, CCT5, CCT6A, CCT6B, CCT7, CCT8, CD109, CD151, CD2AP, CD2BP2, CD44, CD59, CD63, CD81, CD9, CD99, CDA, CDC16, CDC37, CDC42, CDC42BPB, CDC5L, CDC73, CDCP1, CDH3, CDK1, CDK13, CDK2AP1, CDK4, CDK5RAP3, CDK9, CDV3, CEBPZ, CELF1, CEP290, CERS4, CERS6, CERT1, CFL1, CFL2, CHCHD3, CHD4, CHERP, CHMP1A, CHMP4B, CHMP5, CHMP7, CHORDC1, CHP1, CHTOP, CIAPIN1, CIRBP, CKAP4, CKAP5, CKB, CKMT1A, CLIC1, CLIC4, CLINT1, CLK3, CLNS1A, CLPB, CLPP, CLPX, CLTA, CLTB, CLTC, CLUH, CMBL, CMPK1, CNBP, CNDP2, CNN2, CNN3, CNOT1, CNOT11, CNOT9, CNP, CNPY2, CNPY3, COA3, COG3, COIL, COLGALT1, COMMD9, COMT, COPA, COPB1, COPB2, COPE, COPG1, COPG2, COPS2, COPS3, COPS4, COPS5, COPS6, COPS7A, COPS7B, COPS8, COPZ1, CORO1B, CORO1C, COTL1, COX17, COX20, COX4I1, COX5A, COX5B, COX6A1, COX6B1, COX6C, COX7A2, COX7C, COXFA4, CPD, CPNE1, CPNE3, CPOX, CPS1, CPSF2, CPSF4, CPSF6, CPSF7, CPT1A, CRABP2, CREG1, CRIP1, CRIP2, CRK, CRKL, CRLF3, CROCC, CRYZ, CS, CSDE1, CSE1L, CSNK2A2, CSNK2B, CSRP1, CSRP2, CSTB, CSTF2, CTBP1, CTBP2, CTCF, CTH, CTNNA1, CTNNA2, CTNNB1, CTNNBL1, CTNND1, CTPS1, CTR9, CTSA, CTSB, CTSD, CTSZ, CTTN, CUL1, CUL2, CUL3, CUL4A, CUL4B, CUL5, CUTA, CUTC, CWC15, CWC27, CYB5B, CYB5R3, CYC1, CYCS, CYFIP1, CYFIP2, CYP2S1, CYP51A1, CYRIB, CZIB, DAD1, DAP3, DARS1, DAZAP1, DBI, DBN1, DBNL, DBT, DCAF1, DCAF13, DCAF4L2, DCBLD2, DCP1A, DCPH1, DCPS, DCTD, DCTN1, DCTN2, DCTPP1, DCUN1D1, DCUN1D3, DCUN1D5, DCXR, DDAH1, DDAH2, DDB1, DDOST, DDRGK1, DDX1, DDX10, DDX17, DDX18, DDX19A, DDX19B, DDX20, DDX21, DDX24, DDX27, DDX39A, DDX39B, DDX42, DDX46, DDX47, DDX5, DDX54, DDX56, DDX6, DECR1, DEK, DENR, DFFA, DGKB, DGLUCY, DHCR24, DHCR7, DHPS, DHRS7, DHX15, DHX30, DHX32, DHX33, DHX38, DHX40, DHX9, DIABLO, DIAPH1, DIDO1, DIS3, DKC1, DLAT, DLD, DLG1, DLST, DNAAF5, DNAJA1, DNAJA2, DNAJA3, DNAJB1, DNAJB11, DNAJC13, DNAJC17, DNAJC3, DNAJC7, DNAJC8, DNAJC9, DNM1L, DNM2, DNMBP, DNMT1, DNPEP, DNPH1, DNTTIP2, DOCK7, DOCK9, DPEP2, DPH2, DPM1, DPP3, DPP7, DPY30, DPYSL2, DR1, DRAP1, DRG1, DSG2, DSP, DSTN, DTD1, DTYMK, DUT, DYNC1H1, DYNC1I2, DYNC1LI1, DYNC1LI2, DYNLL1, DYNLL2, DYNLRB1, DYNLT1, EBNA1BP2, EBP, ECD, ECH1, ECHDC1, ECHS1, ECI1, ECI2, ECPAS, EDC3, EDC4, EDF1, EDRF1, EEF1A2, EEF1B2, EEF1D, EEF1E1, EEF1G, EEF2, EFHD2, EFTUD2, EGFR, EHD1, EHD2, EHD4, EHMT2, EIF1, EIF2AK2, EIF2S1, EIF2S2, EIF3A, EIF3B, EIF3D, EIF3E, EIF3F, EIF3G, EIF3H, EIF3I, EIF3J, EIF3K, EIF3L, EIF3M, EIF4A1, EIF4A2, EIF4A3, EIF4B, EIF4E, EIF4G1, EIF4G2, EIF4G3, EIF4H, EIF5, EIF5B, EIF6, ELAC2, ELAVL1, ELAVL2, ELOB, ELOC, ELOVL1, ELP1, EMC8, EMD, EMG1, EML2, ENAH, ENO1, ENO2, ENOPH1, EPB41L1, EPB41L2, EPCAM, EPHA2, EPHX1, EPN3, EPPK1, EPRS1, EPS15L1, EPS8L2, ERAL1, ERCC6L2, EREG, ERH, ERLIN1, ERLIN2, ERO1A, ERP29, ERP44, ESD, ESRP1, ESYT1, ETF1, ETFA, ETFB, ETHE1, EVPL, EWSR1, EXOC1, EXOC6B, EXOC8, EXOSC1, EXOSC2, EXOSC3, EXOSC5, EXOSC6, EXOSC7, EXOSC8, EXOSC9, EYA3, EZR, FABP5, FADS1, FAF2, FAH, FAHD1, FAM114A1, FAM120A, FAM162A, FAM3C, FAM50A, FANCI, FARP1, FARSA, FARSB, FASN, FASTKD4, FAT1, FAU, FBL, FBLL1, FBXO2, FBXO22, FBXO38, FBXO44, FDFT1, FDPS, FDXR, FECH, FEN1, FERMT2, FH, FHIP2A, FHL2, FIP1L1, FIS1, FKBP1A, FKBP2, FKBP3, FKBP4, FKBP8, FLII, FLNA, FLNB, FNTA, FOCAD, FSCN1, FTO, FTSJ3, FUBP1, FUBP3, FUCA1, FUS, FXR1, FXR2, G3BP1, G3BP2, G6PD, GAA, GADD45GIP1, GAK, GALE, GALK1, GALM, GAMT, GAN, GANAB, GAPDH, GAPVD1, GAR1, GART, GATAD2B, GBE1, GBF1, GCC2, GCLC, GCN1, GCSH, GDA, GDF15, GDI1, GDI2, GEMIN4, GEMIN5, GET3, GFM1, GFM2, GFPT1, GFUS, GGCT, GGH, GID8, GIGYF2, GINS2, GIPC2, GIT1, GLB1, GLG1, GLMN, GLO1, GLOD4, GLRX, GLRX3, GLS, GLUL, GMFB, GMPPB, GMPS, GNAI1, GNAI2, GNAI3, GNAS, GNB1, GNB2, GNG12, GNL1, GNL3, GNPAT, GNPDA1, GNS, GOLGA2, GOLPH3, GORASP2, GOT1, GOT2, GPC1, GPD1L, GPD2, GPHN, GPI, GPS1, GPX1, GRB2, GRHPR, GRPEL1, GRSF1, GRWD1, GSDMD, GSN, GSPT1, GSPT2, GSR, GSS, GSTK1, GSTO1, GSTP1, GSTZ1, GTF2B, GTF2E1, GTF2F1, GTF2F2, GTF2I, GTF3C2, GTF3C4, GTPBP4, GTSF1, GYG1, GYS1, H1-0, H1-10, H1-2, H2AC1, H2AC21, H2BC26, H3-3A, H3C15, H4C1, HACD3, HACL2, HADH, HADHA, HADHB, HAGH, HARS1, HARS2, HAT1, HBS1L, HCCS, HCFC1, HDAC1, HDAC2, HDAC6, HDDC2, HDGF, HDGFL2, HDHD3, HDHD5, HDLBP, HEATR1, HEATR6, HEBP1, HEBP2, HECTD1, HEXB, HEXIM1, HGH1, HGS, HIBADH, HIBCH, HINT1, HINT2, HIP1R, HK1, HK2, HLA-A, HLA-B, HLA-C, HLTF, HMBS, HMGA1, HMGA2, HMGB2, HMGB3, HMGCS1, HMGN1, HMGN2, HMOX2, HNRNPA0, HNRNPA2B1, HNRNPA3, HNRNPAB, HNRNPC, HNRNPD, HNRNPDL, HNRNPF, HNRNPH1, HNRNPH2, HNRNPH3, HNRNPK, HNRNPL, HNRNPLL, HNRNPM, HNRNPR, HNRNPU, HNRNPUL1, HNRNPUL2, HP1BP3, HPRT1, HSBP1, HSD17B10, HSD17B11, HSD17B12, HSD17B4, HSDL1, HSDL2, HSP90AA1, HSP90AB1, HSP90B1, HSPA12A, HSPA1L, HSPA4, HSPA4L, HSPA5, HSPA8, HSPA9, HSPB1, HSPD1, HSPE1, HSPH1, HTATSF1, HUWE1, HYOU1, HYPK, IAH1, IARS1, IARS2, IDE, IDH1, IDH2, IDH3A, IDH3B, IDH3G, IDI1, IFI30, IFT25, IGBP1, IGF2BP2, IGF2BP3, IGF2R, IL18, ILF2, ILF3, ILK, ILKAP, IMMT, IMP3, IMPA1, IMPDH1, IMPDH2, INF2, INPP1, INTS14, INTS2, INTS3, INTS4, INTS9, IPO11, IPO4, IPO5, IPO7, IPO9, IQGAP1, ISG15, ISOC1, ISOC2, IST1, ISYNA1, ITGA2, ITGA3, ITGA6, ITGB1, ITGB4, ITGB6, ITPA, ITPR3, ITPRID2, IWS1, JMJD6, JPT1, JUP, KARS1, KATNAL2, KCMF1, KDELR2, KDM2B, KDM3B, KERA, KHDRBS1, KHSRP, KIF23, KIF3A, KIF5B, KIFC1, KLC1, KLC2, KLC3, KLHL12, KPNA1, KPNA2, KPNA3, KPNA4, KPNB1, KRAS, KRR1, KRT1, KRT13, KRT18, KRT19, KRT23, KRT7, KRT79, KRT8, KTI12, KTN1, LACTB2, LAD1, LAMB1, LAMB3, LAMP1, LAMP2, LAMTOR5, LANCL1, LAP3, LARP1, LARP4, LARP7, LARS1, LARS2, LAS1L, LASP1, LBR, LDHA, LDHB, LETM1, LGALS1, LGALS3, LGALS3BP, LGMN, LHPP, LIG1, LIG3, LIMA1, LIN7C, LLPH, LMNA, LMNB1, LMNB2, LONP1, LPCAT1, LPP, LRBA, LRPAP1, LRPPRC, LRRC42, LRRC47, LRRC59, LRRFIP1, LRSAM1, LSM2, LSM3, LSM4, LSM5, LSM6, LSM7, LSM8, LSR, LSS, LTA4H, LUC7L, LUC7L2, LUC7L3, LYAR, LYPLA1, LYPLA2, LYPLAL1, M6PR, MACF1, MACROD1, MACROH2A1, MACROH2A2, MAGEB2, MAK16, MALT1, MAN1A1, MANF, MAOB, MAP1S, MAP2K1, MAP2K2, MAP2K3, MAP4, MAP7D1, MAPK1, MAPK14, MAPK1IP1L, MAPRE1, MARCKS, MARCKSL1, MAT2A, MAT2B, MATR3, MBD3, MBOAT7, MCCC2, MCFD2, MCM2, MCM3, MCM4, MCM5, MCM6, MCM7, MCTS1, MCU, MDC1, MDH1, MDH2, MDN1, ME1, ME2, MED1, MED14, MED24, MEMO1, MESD, METAP1, METAP2, METTL13, MGST1, MGST3, MICOS10, MIF, MINPP1, MIX23, MLF2, MMS19, MNAT1, MOGS, MON2, MORF4L1, MOV10, MPHOSPH10, MPI, MPP7, MPST, MRI1, MRM3, MRPL1, MRPL10, MRPL11, MRPL12, MRPL14, MRPL15, MRPL16, MRPL19, MRPL21, MRPL23, MRPL24, MRPL28, MRPL3, MRPL32, MRPL37, MRPL38, MRPL39, MRPL4, MRPL41, MRPL43, MRPL44, MRPL45, MRPL46, MRPL47, MRPL49, MRPL50, MRPL53, MRPL54, MRPS14, MRPS16, MRPS18A, MRPS2, MRPS21, MRPS22, MRPS23, MRPS25, MRPS26, MRPS27, MRPS28, MRPS30, MRPS31, MRPS35, MRPS5, MRPS6, MRPS7, MRPS9, MRRF, MRTO4, MSH2, MSH6, MSI2, MSN, MT-ATP6, MT-CO1, MT-CO2, MT-ND4, MT1E, MTA1, MTAP, MTCH1, MTCH2, MTDH, MTHFD1, MTHFD1L, MTHFD2, MTOR, MTPN, MTREX, MTX1, MTX2, MVD, MVP, MXRA7, MYBBP1A, MYCBP, MYDGF, MYG1, MYH10, MYH14, MYH9, MYL6, MYO18A, MYO1B, MYO1C, MYO1D, MYO1E, MYO6, MYOF, NAA10, NAA15, NAA25, NAA50, NACA, NAE1, NAF1, NAMPT, NANS, NAP1L1, NAP1L4, NAPRT, NARS1, NASP, NAT10, NAXE, NBEAL2, NCAPD2, NCBP1, NCKAP1, NCLN, NDFIP1, NDRG1, NDUFA10, NDUFA12, NDUFA13, NDUFA5, NDUFA7, NDUFA8, NDUFA9, NDUFAB1, NDUFAF4, NDUFB10, NDUFB11, NDUFB3, NDUFB4, NDUFB8, NDUFB9, NDUFS1, NDUFS2, NDUFS3, NDUFS4, NDUFS5, NDUFS6, NDUFS7, NDUFS8, NDUFV1, NDUFV2, NEDD8, NELFA, NELFB, NEMF, NENF, NFKB1, NFKB2, NGDN, NHEJ1, NHERF1, NHLRC2, NHP2, NIBAN2, NIF3L1, NIFK, NIP7, NIPSNAP1, NIT1, NIT2, NLE1, NLN, NLRP2, NMD3, NME1, NMT1, NOB1, NOC2L, NOC3L, NOC4L, NOL10, NOL11, NOL6, NOLC1, NONO, NOP10, NOP16, NOP2, NOP53, NOP56, NOP58, NOSIP, NPC2, NPEPPS, NPLOC4, NPM1, NPM3, NQO1, NRBP1, NRDC, NSA2, NSDHL, NSF, NSFL1C, NSUN2, NSUN5, NT5C2, NT5DC1, NT5E, NTMT1, NUBP2, NUCB1, NUCB2, NUCKS1, NUCLEOLIN, NUDC, NUDCD1, NUDCD2, NUDT2, NUDT21, NUDT3, NUDT5, NUFIP2, NUMA1, NUP107, NUP133, NUP155, NUP160, NUP188, NUP205, NUP210, NUP214, NUP35, NUP37, NUP50, NUP54, NUP58, NUP62, NUP85, NUP93, NUP98, NUTF2, NXF1, NXN, OAT, OCIAD1, OCIAD2, OGA, OGDH, OGFOD1, OGT, OLA1, ORC2, ORC3, ORC4, OSBP, OSBPL3, OSBPL8, OSBPL9, OSGEP, OSTC, OSTF1, OTUB1, OXCT1, OXSM, OXSR1, P4HA2, P4HB, PA2G4, PABIR2, PABPC4, PABPN1, PACSIN2, PAF1, PAFAH1B1, PAFAH1B2, PAFAH1B3, PAICS, PAIP1, PAIP2, PAK2, PAK4, PALD1, PALLD, PAPOLA, PAPSS1, PAPSS2, PARK7, PARN, PARP1, PARP12, PARVA, PAXBP1, PBDC1, PCBP1, PCBP2, PCBP3, PCID2, PCK2, PCMT1, PCNA, PCNP, PCNX1, PCYOX1, PCYT1A, PCYT2, PDAP1, PDCD10, PDCD11, PDCD2L, PDCD4, PDCD5, PDCD6, PDCD6IP, PDCL3, PDE12, PDHA1, PDHB, PDIA3, PDIA4, PDIA6, PDLIM1, PDLIM5, PDLIM7, PDP1, PDPR, PDS5A, PDS5B, PDXK, PEA15, PEBP1, PELO, PEPD, PES1, PEX14, PFAS, PFDN1, PFDN2, PFDN4, PFDN5, PFDN6, PFKL, PFKM, PFKP, PFN1, PFN2, PFN3, PGAM5, PGD, PGK1, PGLS, PGM1, PGM2, PGM3, PGP, PGRMC1, PGRMC2, PHB1, PHB2, PHF5A, PHF6, PHGDH, PHPT1, PICALM, PIGS, PIN1, PIN4, PIP4K2C, PIR, PITPNA, PITPNB, PITRM1, PKDREJ, PKM, PKP3, PLAA, PLCB3, PLD3, PLEC, PLEK2, PLIN3, PLOD1, PLOD3, PLP2, PLPBP, PLS1, PLS3, PLVAP, PLXNA4, PLXNB2, PM20D2, PMM2, PMPCA, PMPCB, PNKP, PNMA3, PNN, PNP, PNPLA6, PNPO, PNPT1, PODXL, POFUT1, POGZ, POLA2, POLD1, POLDIP2, POLDIP3, POLR1B, POLR1C, POLR2A, POLR2B, POLR2C, POLR2D, POLR2E, POLR2H, POLR3A, POMP, PON2, POR, PPA1, PPA2, PPAT, PPFIBP1, PPHLN1, PPIA, PPIB, PPID, PPIE, PPIF, PPIG, PPIH, PPIL1, PPIL3, PPIL4, PPL, PPM1F, PPM1G, PPME1, PPOX, PPP1CA, PPP1CB, PPP1CC, PPP1R12A, PPP1R14B, PPP1R7, PPP1R8, PPP1R9B, PPP2CA, PPP2CB, PPP2R1A, PPP2R1B, PPP2R2A, PPP2R5A, PPP2R5E, PPP3CA, PPP3R1, PPP4C, PPP4R1, PPP4R2, PPP4R3A, PPP5C, PPP6R3, PPT1, PPWD1, PRCP, PRDX1, PRDX2, PRDX3, PRDX4, PRDX5, PRDX6, PREP, PRIM2, PRKACB, PRKAG1, PRKAR1A, PRKAR2A, PRKCD, PRKCSH, PRKDC, PRKRA, PRMT1, PRMT5, PROCR, PRORP, PRP4K, PRPF19, PRPF31, PRPF38B, PRPF4, PRPF40A, PRPF6, PRPF8, PRPS1, PRPSAP1, PRPSAP2, PRRC1, PRRC2C, PRSS1, PRXL2B, PSAP, PSAT1, PSIP1, PSMA1, PSMA2, PSMA3, PSMA4, PSMA5, PSMA6, PSMA7, PSMB1, PSMB2, PSMB3, PSMB4, PSMB5, PSMB6, PSMB7, PSMC1, PSMC2, PSMC3, PSMC4, PSMC5, PSMC6, PSMD1, PSMD10, PSMD11, PSMD12, PSMD13, PSMD14, PSMD2, PSMD3, PSMD4, PSMD5, PSMD6, PSMD7, PSMD8, PSME1, PSME2, PSME3, PSME4, PSMF1, PSMG1, PSPC1, PSPH, PTBP1, PTBP3, PTCD3, PTER, PTGES2, PTGES3, PTGR1, PTGR2, PTK2, PTK7, PTMA, PTMS, PTPA, PTPN1, PTPN11, PTPN12, PTPN23, PTRH2, PUDP, PUF60, PUM3, PUS1, PUS7, PWP2, PXN, PYCR1, PYCR2, PYGB, PYGL, PYM1, QDPR, RAB10, RAB13, RAB14, RAB18, RAB1A, RAB21, RAB35, RAB3GAP2, RAB5B, RAB5C, RAB7A, RAB8A, RABGGTA, RABGGTB, RAC1, RAC2, RACK1, RAD23A, RAD23B, RALY, RAN, RANBP1, RANBP2, RANBP3, RANGAP1, RAP1GDS1, RARS1, RASA1, RAVER1, RBBP4, RBBP7, RBM10, RBM12, RBM12B, RBM14, RBM15, RBM17, RBM19, RBM25, RBM26, RBM3, RBM39, RBM42, RBM5, RBM8A, RBP1, RBX1, RCC1, RCC2, RCL1, RCN1, RCN2, RCOR1, RDH11, RDX, RECQL, REEP5, REEP6, RELA, RER1, RETSAT, REXO2, RFC2, RFC3, RFC4, RFC5, RFK, RGS10, RHEB, RHOG, RIDA, RMDN1, RMDN3, RNF10, RNF213, RNH1, RNPEP, RNPS1, RO60, ROCK2, RPA1, RPA2, RPA3, RPE, RPF2, RPIA, RPL10, RPL10A, RPL11, RPL12, RPL13, RPL13A, RPL14, RPL15, RPL17, RPL18, RPL18A, RPL19, RPL21, RPL22, RPL22L1, RPL23, RPL23A, RPL24, RPL27, RPL27A, RPL28, RPL29, RPL3, RPL30, RPL31, RPL32, RPL34, RPL35, RPL35A, RPL36, RPL36A, RPL36AL, RPL37A, RPL38, RPL4, RPL5, RPL6, RPL7, RPL7A, RPL7L1, RPL8, RPL9, RPLP1, RPLP2, RPN1, RPN2, RPP30, RPRD1A, RPRD1B, RPS10, RPS11, RPS12, RPS13, RPS14, RPS15, RPS15A, RPS16, RPS17, RPS18, RPS19, RPS2, RPS20, RPS21, RPS23, RPS24, RPS25, RPS27, RPS27A, RPS27L, RPS28, RPS29, RPS3, RPS3A, RPS5, RPS6, RPS7, RPS8, RPS9, RPSA, RPTOR, RPUSD2, RRBP1, RRM1, RRM2, RRM2B, RRP1, RRP12, RRP15, RRP9, RRS1, RSF1, RSL1D1, RSL24D1, RSU1, RTCA, RTCB, RTKN, RTN4, RTRAF, RUVBL1, RUVBL2, S100A10, S100A11, S100A13, S100A14, S100A16, S100A2, S100A4, S100A6, SAE1, SAFB, SAMHD1, SAMM50, SAP18, SAR1A, SAR1B, SARNP, SARS2, SART1, SART3, SBNO1, SCAMP3, SCARB2, SCD, SCFD1, SCOC, SCP2, SCPEP1, SCRN1, SCYL1, SDAD1, SDCBP, SDF2, SDF2L1, SDHA, SDHB, SDHC, SDR39U1, SDSL, SEC11A, SEC13, SEC16A, SEC22B, SEC23A, SEC23B, SEC23IP, SEC24A, SEC24B, SEC24C, SEC31A, SEC61A1, SEC61B, SEC61G, SEH1L, SELENOF, SENP3, SENP8, SEPHS1, SERBP1, SERPINB1, SERPINB5, SERPINB6, SERPINB9, SERPINH1, SF1, SF3A1, SF3A2, SF3A3, SF3B1, SF3B2, SF3B3, SF3B4, SF3B5, SF3B6, SFN, SFPQ, SFXN1, SFXN3, SGTA, SH3BGRL, SH3BGRL3, SH3GL1, SH3KBP1, SHMT1, SHMT2, SHTN1, SKIC8, SKP1, SLC12A2, SLC16A1, SLC16A3, SLC1A5, SLC25A1, SLC25A10, SLC25A11, SLC25A22, SLC25A24, SLC25A3, SLC25A40, SLC25A5, SLC25A6, SLC27A2, SLC2A1, SLC38A1, SLC38A2, SLC39A7, SLC3A2, SLC4A1AP, SLC75A1, SLFN5, SLIRP, SLTM, SMAD4, SMARCA5, SMARCAD1, SMARCC1, SMARCC2, SMARCD2, SMARCE1, SMC1A, SMC3, SMC4, SMCHD1, SMN1, SMNDC1, SMS, SMU1, SNAP23, SNAPIN, SNCG, SND1, SNRNP200, SNRNP40, SNRNP70, SNRPA, SNRPA1, SNRPB2, SNRPC, SNRPD1, SNRPD2, SNRPD3, SNRPE, SNRPF, SNU13, SNX1, SNX2, SNX3, SNX4, SNX5, SNX6, SNX9, SOD1, SON, SORD, SPAG7, SPCS1, SPCS2, SPCS3, SPEN, SPINDOC, SPR, SPTAN1, SPTBN1, SRI, SRM, SRP14, SRP19, SRP54, SRP68, SRP72, SRP9, SRPK1, SRPRA, SRPRB, SRRM1, SRRM2, SRRT, SRSF1, SRSF10, SRSF11, SRSF2, SRSF3, SRSF4, SRSF5, SRSF6, SRSF7, SRSF9, SRXN1, SSB, SSBP1, SSR1, SSR3, SSR4, SSRP1, SSU72, ST14, STAM, STAT1, STAT3, STAU1, STIM1, STIP1, STK39, STMN1, STMN2, STOM, STOML2, STRAP, STT3A, STX7, STXBP2, SUB1, SUCLA2, SUCLG1, SUCLG2, SUGT1, SUMF2, SUMO1, SUMO4, SUN1, SUPT16H, SUPT5H, SUPT6H, SUPV3L1, SURF4, SYAP1, SYF2, SYMPK, SYNCRIP, SYNE2, SYPL1, TAB1, TAF15, TAF2, TAF5, TAGLN2, TALDO1, TARDBP, TARS1, TAX1BP3, TBC1D15, TBC1D24, TBC1D4, TBCA, TBCB, TBCD, TBCE, TBK1, TBL1XR1, TBL3, TCEA1, TCERG1, TCF25, TCOF1, TCP1, TECR, TELO2, TES, TFAM, TFG, TFRC, TGM2, THOC1, THOC2, THOC3, THOC5, THOC7, THOP1, THRAP3, THUMPD1, TIA1, TIAL1, TIGAR, TIMCC, TIMM13, TIMM44, TIMM50, TIPRL, TJP1, TKFC, TKT, TLN1, TLN2, TM9SF2, TMCO1, TMED10, TMED2, TMED7, TMED9, TMEM109, TMEM263, TMEM33, TMEM70, TMEM74, TMOD3, TMPO, TMSB10, TMSB4X, TMX1, TNPO1, TNPO2, TNPO3, TOM1, TOM1L2, TOMM20, TOMM22, TOMM34, TOMM40, TOMM6, TOMM7, TOMM70, TOP1, TOR1AIP1, TPBG, TPD52, TPD52L2, TPI1, TPM3, TPM4, TPP1, TPP2, TPPP, TPR, TPT1, TRA2A, TRA2B, TRAP1, TRAPPC6B, TRIM21, TRIM25, TRIM28, TRIM32, TRIM4, TRIM47, TRIM72, TRIP10, TRIP12, TRIP6, TRMT1, TRMT10C, TRMT112, TRMT1L, TRMT5, TRNT1, TRRAP, TSC22D1, TSFM, TSG101, TSLIG2, TSLIG3B, TSN, TSNAX, TSR1, TST, TSTD1, TTC1, TTC19, TTI1, TTLL12, TTN, TUBA1A, TUBA1B, TUBA1C, TUBA3E, TUBA4A, TUBB, TUBB2A, TUBB3, TUBB4A, TUBB4B, TUBB6, TUBB8, TUBGCP4, TUFM, TWF1, TWF2, TXN, TXN2, TXNDC12, TXNDC17, TXNDC5, TXNL1, TXNRD1, TYMP, U2AF1, U2AF2, U2SURP, UAP1, UBA1, UBA2, UBA3, UBA5, UBA6, UBAP2L, UBE2H, UBE2I, UBE2K, UBE2L3, UBE2M, UBE2O, UBE2V1, UBE2V2, UBE2Z, UBE4B, UBFD1, UBLCP1, UBQLN1, UBQLN4, UBR4, UBR5, UBXN1, UBXN4, UBXN7, UCHL3, UCHL5, UCK2, UFD1, UFL1, UFM1, UGDH, UGGT1, UGP2, UGT8, UMPS, UNC45A, UNK, UPF1, UQCR10, UQCR11, UQCRB, UQCRC1, UQCRC2, UQCRH, UQCRQ, URGCP, UROD, USO1, USP10, USP11, USP14, USP22, USP39, USP5, USP7, UTP14A, UTP18, UTP20, UTP3, UTP4, UTS2, VAC14, VAMP3, VANGL1, VAPA, VARS1, VASP, VAT1, VAV2, VBP1, VCL, VCP, VDAC1, VDAC2, VDAC3, VIRMA, VMP1, VPS26A, VPS28, VPS29, VPS35, VPS35L, VPS37B, VPS4A, VPS4B, VPS52, VSNL1, VTA1, VTI1A, WAPL, WARS1, WBP11, WBP2, WDR1, WDR11, WDR12, WDR18, WDR26, WDR3, WDR36, WDR43, WDR5, WDR74, WDR77, WDR82, WRNIP1, WTAP, XPNPEP1, XPO1, XPO5, XPOT, XRCC4, XRCC5, XRCC6, XRN2, XTBD1, YARS1, YARS2, YBX1, YBX3, YLPM1, YTHDF2, YTHDF3, YWHAB, YWHAE, YWHAG, YWHAH, YWHAQ, YWHAZ, ZC3H14, ZC3H15, ZC3H4, ZC3HAV1, ZC3HC1, ZFP36L1, ZMIZ2, ZMPSTE24, ZMYM3, ZNF185, ZNF207, ZNF326, ZNF622, ZPR1, ZRANB2, ZW10, ZYX
Column: 41467_2020_16271_MOESM6_ESM.xlsx-Suppl_data_3_for_suppl_table_4-Gene_names
Caption: Supplementary Data 3

Paper: PMC7224190
